Paper: PMC3759920
Source: Rummagene, which extracts columns of genes from supplementary tables. Genes are given as human symbols even where the study used another organism, and not in the table's order.

Column: ijms-14-16443.pdf-0-Gene
Genes (17): TXNRD1 HSPA1L HSPA1B MAP3K7 GSTZ1 SOD2 UCP2 NOS1 NOS2 SIRT3 UCP1 HSPA1A SLC25A27 UCP3 SIRT1 XDH GPX1

Column: ijms-14-16443.pdf-1-Gene
Genes (10): INS IGF2R APOE FOXO3 INSR FOXO1 IGF2 PON1 IGF1R IGF1

Column: ijms-14-16443.pdf-2-Gene
Genes (5): IRS1 TERT GHSR AKT1 GH1

Column: ijms-14-16443.nxml--Gene
Caption: to nutritional factors [49] but also to a specific genetic background. As reported in **Table 1**  Genes for which polymorphisms have been reported successfully associated at least in one study with human longevityTp53GPX1SOD2NOS1NOS2HSPA1AHSPA1BHSPA1LSIRT1SIRT3UCP1UCP2UCP3SLC25A27 (UCP4)TXNRD1XDHMAP3K7GSTZ1PON1FOXO1AFOXO3AAPOEINSINSRIGF1IGF1RIGF2IGF2RIRS1GH1GHSRAKTTERCTERTmtDNA
Genes (31): AKT1 INS GH1 INSR IGF1R HSPA1L HSPA1B IRS1 GSTZ1 NOS1 UCP3 SIRT1 XDH GPX1 TXNRD1 SOD2 MAP3K7 UCP2 FOXO1 IGF2 GHSR APOE UCP1 FOXO3 NOS2 HSPA1A IGF1 PON1 TERT IGF2R SIRT3
